Paper: PMC10828490
Source: Rummagene, which extracts columns of genes from supplementary tables. Genes are given as human symbols even where the study used another organism, and not in the table's order.

Column: 11357_2023_988_MOESM1_ESM.xlsx-TJ_Old_vs_Young-Symbol
Genes (91): PRKACA, VTI1B, VAMP3, YKT6, MYH14, STX1B, PPP2CB, TGFBR2, MYL1, PTEN, OCLN, MARK2, RHOA, MAGI2, GOSR1, PPP2R5E, PPM1L, PRKAR1B, TIAM1, PPP2R1A, PRKAR2B, PPP2R2C, JAM2, MYH1, CASK, STX4, MYL6, EPB41, AKT1, JAM3, MYH10, CLDN11, GOSR2, MYL9, PRKAG2, CLDN5, RAC1, PPP2CA, NECTIN3, PRKAR1A, CPSF6, NECTIN1, ACTB, VCL, PPP2R5A, ARHGEF2, NAPG, MYLK, PPP2R5B, YBX3, NAPB, CPSF2, ACTA1, SYMPK, NAPA, NUDT21, F11R, STX16, LLGL1, SAFB, CPSF3, CPSF1, MYO18A, SPTAN1, VTI1A, PRKAR2A, NSF, CSTF1, MYH11, GPAA1, SNAP25, PPP2R2D, MPDZ, VAPA, AFDN, PTPA, PRKAG1, CTNNA1, PPP2R2A, CPSF4, PALS1, ACTC1, AKT2, CSTF2, CTNNB1, VAMP2, MYH9, STX1A, AKT3, PRKACB, CSTF3

Column: 11357_2023_988_MOESM1_ESM.xlsx-TJ_Old_vs_Young-Symbol_1
Genes (35): MFN1, KDR, RALA, VPS35, EIF5A, MIF, LRP1, MTFP1, DHODH, ACACA, RALBP1, MUL1, INF2, OPA1, DAP3, GIPC1, SPIRE1, PDK1, MFN2, FIS1, FOXG1, DDHD1, BAX, MCU, MAPT, GDAP1, BCAP31, IDH2, CYRIB, CLPP, DDHD2, SLC25A46, MARCHF5, SNCA, ITSN1

Column: 11357_2023_988_MOESM1_ESM.xlsx-TJ_Old_vs_Young-Symbol_2
Genes (28): BAX, PTPMT1, GDAP1, FIS1, PRKAR2A, TARDBP, LCLAT1, LRP1, STOML2, CHCHD3, PARL, HTT, PRKAR1B, PRKAR2B, MIGA1, MFN1, PRKAG1, PRKACB, UBE2N, IDH2, PRKAR1A, PRKACA, MFN2, OPA1, MIGA2, PRKAG2, FOXG1, AFG3L2

Column: 11357_2023_988_MOESM2_ESM.docx-0-Permeability_of_BBB
Genes (30): SERPINI1, SEMA7A, ANXA1, AQP4, DAG1, GFAP, CREB1, NOS3, NR3C1, SOD2, ROCK2, CREBBP, OCLN, NOS1, SOD1, LRP1, MOG, SLC2A1, ITGB2, IL33, MERTK, PRKAA1, DTNA, PLAT, IKBKB, TYRO3, CLDN5, KDR, LAMA2, APP

Column: 11357_2023_988_MOESM3_ESM.docx-0-Symbol
Genes (32): RAC1, STX4, CLDN11, STX16, MYH14, NECTIN3, PRKACA, FGG, FGB, CTNNB1, RHOA, EPB41, NAPG, STX1B, MYL9, NAPB, NAPA, PRKAR2B, CTNNA1, STX1A, TJP2, PPP2CA, OCLN, MYH10, MYL6, JAM3, MYO18A, MYH9, PRKACB, NECTIN1, PLAT, FGA

Column: 11357_2023_988_MOESM4_ESM.docx-0-Symbol
Genes (25): CLPP, FGG, MIGA2, FGA, CHCHD3, GDAP1, FIS1, PTPMT1, ACACA, FGB, SLC25A46, MTFP1, AFG3L2, VPS35, PARL, GIPC1, DDHD1, BAX, UBE2N, DAP3, LRP1, MARCHF5, DHODH, MCU, MUL1
